Source: Rummagene, which extracts columns of genes from supplementary tables. Genes are given as human symbols even where the study used another organism, and not in the table's order.

Genes (5): AKT1 CALR LRPAP1 LSS TNC
Column: rbmt-23-01-e20251413.nxml-Table_2-Unnamed_0

Paper: PMC12377844
